Paper: PMC3197176
Gene lists read by software from the paper's tables and supplementary files (Rummagene). Names were converted to human gene symbols, whatever the organism studied; row order is not kept.

Column: pone.0025684.s004.xls-Targeted_up_35-Figure_annotation; pone.0025684.s004.xls-Targeted_up_35-Gene_Symbol
Caption: of genes of which 35 were up-regulated and 78 were down-regulated (Figure 4a and **Table S2**)  Targeted changes following SIV infection. An F-test at a false discovery rate of 0.05 and blocking for any bias from individual differences associated to animal, population and day produced a list of 113 genes associated to transcriptional changes occurring in the CD4+ central memory target subset and not in the non-targeted subsets. Tab 1 shows 35 upregulated genes and Tab 2 shows 78 downregulated genes. Tab 1 columns are “Probeset ID”; “Figure annotation” (refers to relevant annotation); “Gene symbol (inferred)” (see Material and Methods for details). Tab 2 columns also include “Cell cycle” (refers to role in cell cycle, where “+” indicates role in cell cycle and “?” indicated possible role in cell cycle).(XLS)  Click here for additional data file
Genes (25): SCARB2 MNDA TYROBP BMPR2 GHITM SBF2 S100A9 DYSF FCN1 PDSS1 MPEG1 IDO1 MAFB H2BC5 MARCKS TCF7L2 PLAC8 FCGR3B TAF7 ZNF300 H2AC6 LHFPL2 FCGR2B TENT5A S100A8

Column: pone.0025684.s004.xls-Targeted_down_78-Figure_annotation
Genes (67): VIPR1 UBE2C ZBTB32 GGT1 APMAP TRIM73 AGFG2 CDT1 HOPX GALE RRM2 NSD2 SHCBP1 NUSAP1 TNFSF15 TBC1D10A CENPN TMEM254 COPZ1 ZWINT COL15A1 BUB1B ABCA2 RTN4 CDCA5 TOP2A ELAPOR1 CENPM TM7SF3 SERP2 YPEL1 PTTG1 ADTRP UHRF1 NCR3 C12orf75 SIK3 ADAM12 ATP2B4 CES1 ACOT7 CEP55 PCLAF ASB2 CR1 GLUD1 OSBPL7 CCDC167 PPP1R14B MAP7 GPR157 JAZF1 KIF24 MKI67 HNRNPLL CCNB2 CCNE1 COMTD1 PHF19 C1orf21 RAD54L CDC20 BSPRY SPINK2 CHEK1 GPR68 TXNDC5

Column: pone.0025684.s004.xls-Targeted_down_78-Gene_Symbol
Genes (63): MKI67 PTTG1 ATP2B4 ADAM12 ACOT7 ZBTB32 RTN4 TM7SF3 OSBPL7 CENPN UBE2C NUSAP1 PCLAF KIF24 TOP2A CES1 PHF19 SHCBP1 PPP1R14B CEP55 SPINK2 BSPRY CENPM CLIP1 ABCA2 GGT1 NSD2 ZWINT CDT1 UHRF1 RRM2 CCNE1 GLUD1 C12orf75 CCNB2 COMTD1 TXNDC5 CR1 CDC20 TNFSF15 ELAPOR1 CHEK1 TRIM73 ADTRP CDCA5 VIPR1 RAD54L YPEL1 APMAP TMEM254 GPR68 JAZF1 CCDC167 SERP2 NCR3 GPR157 GALE ASB2 TBC1D10A COPZ1 MAP7 AGFG2 COL15A1

Column: pone.0025684.s003.xls-Non-targeted_up_1602-Gene_Symbol_inferred
Caption: 2,914 genes (1602 up- and 1312 down-regulated) associated to non-targeted changes (Figure S1 and **Table S1**)  Non-targeted changes following SIV infection. An F-test at a false discovery rate of 0.02 and blocking for any bias from individual differences associated to animal, population and day produced a list of 2,914 genes associated with non-targeted changes. Tab 1 shows 1,602 upregulated genes and Tab 2 shows 1312 downregulated genes. Tab 1 columns are “Probeset ID”; “Alternate target description” (identifies HIV gene names); “Gene symbol (inferred)” (see Material and Methods for details); “Gene Symbol” (as per original annotation “na28.annot.20090430”); and four columns identifying published characteristics: “Antiviral” (refers to published antiviral properties); “HIV-1, Human Protein Interaction Database” (refers to the NCBI data base); “Facilitators” (refers to published HIV infection facilitating activities), and “Tat induced” (refers to genes reported to be induced by HIV Tat). Tab 2 columns have the same information for genes that are upgregulated following SIV infection.(XLS)  Click here for additional data file
Genes (959): CALD1 MDM2 MYCBP2 CD38 AGTRAP TSPAN17 OAS3 ASCC3 STX17 SKIL WDR20 IPO4 SNRNP200 AASDHPPT PDIA3 DUSP10 PICALM CYP7B1 U2SURP BATF3 COX10 HORMAD1 RPS6KC1 MAP3K11 PPP1R16B SPOP RER1 TIMM10B ARHGEF3 CRK ZNF626 HIVEP1 NAPA EIF4A2 NUB1 DDX3X ETNK1 IPO7 RABGAP1L RNF213 IL1RAP SOCS3 LDLR HARS1 KPNA5 LPP VPS13C WARS1 ELK4 GMFB ICAM1 ANKRD17 KDM6A RHBDL3 FNIP2 TAPBP COASY GBP2 YEATS2 ADH5 ETF1 ESCO1 ADA AIM2 MSX2 UBE2L6 ARHGDIB RNF170 C16orf46 GM2A TIFA OGFR COA6 PKN2 USP15 CASP12 TTBK2 F2 GRTP1 CTSC ZNF107 CDK12 SOAT1 TAPBPL NOL10 UBB NINJ2 EPSTI1 GPATCH2 SCAPER EID3 USP54 GPR171 CXCL10 DHX37 CWF19L2 FLT1 TENT5A VCPIP1 ELF4 ISM2 ARMH3 KRABD5 TRIM14 GIMAP6 IFI27 PPP6R3 IL31RA SNAPC5 MYO7B TRIM33 TOR1B STX12 MSRA PSMB7 RSAD2 USP42 VAMP5 SAMD9L CABP5 PSMD7 EPS15L1 BTN1A1 RCN1 ZNF441 CARS1 IL15 DAPP1 PGK1 BAZ1A FHIP2A METTL1 RTP4 DMXL1 TMX1 SAMD9 PGAP1 GNPDA1 CPSF6 TANK SPTBN5 TBK1 MCTP2 WDR33 GIMAP7 USP9X ARMCX1 SNAI3 LY75 IFI6 CUL5 AEN ANKIB1 MCEE RAB5A AFF1 CD164 ARL11 REC8 HDAC4 SLC39A9 ZNF562 SMAD3 SRP54 RRP12 TFG OAS2 TRIB3 SIPA1L2 LINS1 GCLM SAMD4A NOD2 AGFG1 MVP CSTF3 LY96 TINF2 LAG3 GOT2 DPY19L4 UBA7 ADGRE2 EIF2S2 SLC30A1 SPATS2L CAPRIN1 PSMB8 CASP1 RELB SUSD6 TICAM1 TRANK1 LACTB TTC39B APOBEC3B PSMB5 POLR3A SMAD4 PFKP ARRDC3 ABHD2 TTC39C DISC1 STAT2 CSTF2T SREBF1 PDZK1 TLE4 EDEM1 TREML2 CTSK CFLAR ZNF250 MUCL3 METTL4 S100A9 SERINC5 ANAPC1 EED FANCL IFIT1B MYO6 DUSP16 CEBPB SYTL3 GPX2 PAK3 ABHD13 CYB5A SOS1 NCOA2 LCOR CDC27 FOXN2 TCIRG1 TBC1D15 ZNF273 IFNGR1 TRIB2 USP18 GLT8D2 SETX MRPL13 SLC25A13 MRPL46 ARAP2 ATP11A FAS MRPL57 TMOD2 OAS1 SDHA CTSS DCAF10 PSMA5 BCL2L14 ARFGEF1 ZMYM4 IRF9 OR4N4 DNPEP CHMP5 YWHAG INO80D CALR ATF5 NDC80 RP1 EXOSC3 PARP14 SGK3 APOL3 NOTCH1 PHC3 ECPAS GTPBP2 ELMO1 ACSS1 TLR7 MRPL17 ADAR ASXL2 ANKRD12 PSMF1 PRRG4 DCAF11 P2RX5 ELMO2 TESK2 HNRNPA3 KCNK6 ZNFX1 XRCC6 HFE OR14K1 PTPN2 BATF FBXO2 KEAP1 DIDO1 CTRL EVL VPS54 CACNA1A LGALS9 SYNRG ZNF541 PARP10 MBNL3 IFIT2 SOCS4 TOMM40L LPIN2 TRIM6 ZNF43 UCP2 NET1 PARD6B TENT4A P2RX7 SLFN5 KLF3 CNOT4 TIMELESS PSMA4 ARID5B ACVR1 TOX4 IFIT1 IPCEF1 PPAN CUL2 DTX1 PRPF3 SMCHD1 JAK3 IFIH1 ARK2N CMPK2 PCNX1 SECTM1 IFITM3 ATRX NAA15 ESF1 IRF7 RAB27B LRRC8B URI1 HLA-C NLRC5 PLA2G4C ICOS PRPF31 LIG4 LGALS3BP ZNF614 RANBP2 GIMAP4 UNK PARP3 AMBP TPM1 L3MBTL3 TRIM26 SERPINB1 TASP1 NMI CD274 MRPL18 LITAF CASP7 TCF7L2 KSR1 SLC35A2 FBXO6 WSB1 KARS1 PPIF SNRPA1 ELL2 SELENOI MAN2B2 LIF EXOSC6 RYBP OR52H1 RGS2 SLC16A5 RDH14 IFITM1 FANCF PHF14 PARP8 XPO5 PSMB2 IDI2 NUP54 MRPL20 KLHL28 GTPBP3 UQCRC1 H2BC12 COQ2 SND1 PPP1R3D IRF2 NAALAD2 NUCKS1 ITPK1 ZNF75A EXOC2 TSPAN3 PLSCR1 ABHD6 SLC35E1 CCNI ZNF551 MAST3 GMIP N4BP1 FKBPL IFI44 EIF4G1 STARD4 SBNO2 KAT2A AKAP7 TRAF2 CARF GUK1 FLOT1 HMGCR TMEM126B SAMHD1 DRAP1 SH2B3 PEAK1 PAFAH1B1 FKBP11 GPRIN3 UVRAG RIPK1 ETFBKMT GBP1 ERAP1 RAB29 ACSL4 RAD9A SLC25A17 RIPOR3 POLR1B NBN ETV6 GPR155 PTGER4 TRIM44 UCHL3 PPTC7 TNFRSF10D H2AZ1 IFNLR1 ZNF460 LMBRD1 ILRUN VMP1 PLAAT2 TOP1 SLC7A11 MAP3K5 BCL3 RPE RICTOR PCMT1 FUS SP110 CDKN2D SLC45A4 SERPING1 ESR2 C4orf33 MKLN1 GGNBP2 QRSL1 MRPL19 CHSY1 OBI1 CMTR1 CHD1 TAP2 FAM168B H6PD XRN1 DNAJB4 ZNF236 MED28 APOBEC3H SHISA5 B4GALT4 H3-3B SYNE2 KRAS BDH2 TSPYL5 TRIM22 PABIR3 LDHA MARCKS RAB3GAP1 GLRX ANXA10 FBXO39 YTHDC2 NUP205 CD24 ZNF334 APOL6 TIMM8B MIA2 GTF2A1 EWSR1 BEND6 PML BUD23 ATAD2B HLA-E ODF2L ZDHHC18 LMOD3 ORC2 ETV5 TIPARP NAF1 LIG1 HLA-B SEC22C PARP12 RAB21 SMG1 GNB4 PLAAT4 PARP11 BICRA HNRNPH3 HIRA NECTIN2 PSME2 SLC6A4 ZNF148 HAUS6 BCL6 PRKD2 TUT7 KCNE4 DHX58 HIF1A DBF4B SLC35A5 DST DCC SLC18B1 ISG20 YARS1 TRIM5 SUPT4H1 NIPAL1 GRIPAP1 RO60 PYCR3 CSNK1G1 SAR1A EIF4E3 TASL IL15RA KLHL29 UNC93B1 DYRK1A EIF2AK2 ZHX2 PTK2B LDLRAD4 SLC38A5 ACSL5 TRDMT1 EPG5 ZNF135 COX5B DMAP1 ANKS1A MPZL1 CDC42SE2 KIAA1586 SNX13 HSF1 MST1R NT5C3A MKRN1 ZNF92 UBR2 WDR26 HSFY2 TACC3 KCMF1 GART OASL UBE2D3 CNP IDI1 HSBP1 VTI1A FKBP5 BBX GBP6 BARD1 WAPL PLCXD2 BAG3 LAP3 TAP1 TRIM69 CDS2 BCOR SSH2 TNFSF13B KHNYN TCF7L1 ALKBH1 TMEM140 IDS CARD11 CAPN7 TBC1D1 RIPK3 HNRNPD CLEC2B DGLUCY IL1RN PPP1R3B USP25 PSMB10 TAF8 ZBP1 DNAJA1 TMSB10 ERAP2 RHOC JAK2 SP1 SF3A1 NRDE2 PSMB3 FAABTP PRDM1 PARP15 STAT1 RIF1 LMO2 C1orf50 TM2D1 OAZ1 FBXO44 TICAM2 CCDC85B TCP1 RCAN2 IFNAR1 RNF115 RNF114 RFX5 FIG4 PSMC2 TREX1 AP1G1 FNDC3A DYNLT1 ZNF516 ZNF451 UBR3 NANS MRPS18B PYHIN1 BPNT2 RERE PARP9 PSMB9 ATP2C1 PHRF1 HERC6 CASP4 IFI35 BUB1 SMCR8 TAF9B GNPAT MAOA YTHDC1 KBTBD7 MX1 BTN3A3 HPSE MAMLD1 MECP2 ATR FBXO7 MT2A TRIM21 MYBL2 ZNF275 ZCCHC2 IL12RB1 SLC41A1 FRAT2 SYNJ2BP MTF1 NOD1 CITED2 RPUSD2 CCNT2 CREBRF POR ADNP TRIM38 MTMR9 TDRD7 RBCK1 TIMM23 CCL8 RAB8A PPP2R2A CCL28 PTPN1 ZC3HAV1 PI4K2B MBD5 CARD6 C19orf12 PUS3 STK35 SPTLC2 HCFC1 PCGF5 CIC B2M GCH1 ETV7 SCLT1 EPC2 TMEM187 DDX60L CASP10 ABI3 ZNF446 GANC TRIM56 SLC12A7 ANXA3 VPS13B AMOTL2 NUP98 YIPF1 ENO1 FCHSD2 EIF4EBP2 TRAFD1 DTX3L TARS1 LSM14A BST2 EIF3M WIPF1 AP2B1 CD46 MED17 HEATR1 RAB35 CLIP1 MOB4 PSME1 ENPP2 RBM15B DCP2 IFIT5 CARMIL1 SP140L NFE2L3 LYRM1 RPUSD4 MOV10 SEC24D NOLC1 GRINA THBD CCND1 ALPK1 TNFSF10 SOCS1 CGAS FBXO34 ADO KBTBD2 TXLNB TAF3 ZNF347 ZCCHC3 SIDT1 DDX24 SP140 AKAP5 SORBS1 RAPGEF6 ISG15 ZSWIM5 UGCG FBXL12 STAT6 ADPGK AGRN CSNK1A1L FBXO38 ZNF226 EIF3E GLS DDX52 TOR1AIP1 KPNA6 RLIM BRD2 FAM9B ABHD3 PGBD2 SHLD2 RABGGTB AFG2A MLKL EMC2 PDLIM5 BAK1 CRTC3 FBXO5 LY6E ATP10D MGA FAM120A ZNF267 GSDMD FOSL2 FMR1 BCAT1 CALCOCO2 IRAK1 CD3D TPM3 TRIM25 LIPA ZNF233 CDC16 EHD4 CAPZA2 TNK2 MX2 POLR1F PHF11 IFIT3 HM13 FRMD4B LPIN1 SP100 ARID5A PSMD6 PANX1 ZNF426 CREM MYEOV PPM1B STAG3 GCA TMEM229B MTM1 TAF1D TTC39A VPS26C CATSPER2 STAT5A ZNF134 GIMAP8 ZNF350 ACTB RNF111 SLC71A1 PCK2 SLCO4C1 SNTB1 SAP130 RIGI TTC19 ERO1B TMEM171 IL19 KPNB1 TMPRSS2 DHX8 PSMA3 LRR1 XPNPEP1 GPR18 ASRGL1 ZNF467 KIF1C ZC3H4 BNIP2 GIMAP2 SDF2 RPS20 ZNF596 TRAPPC4 ST6GALNAC5 BRIP1 PSMA2 C21orf91 AQR UBR1 PFKM PRIM2 ATP2A2 KPNA1 POP4 IDH2 ATP5MC1 PRIM1 CTNNBL1 AZI2 REEP5 ME2 MBOAT1 STX16 ZNF638 SLC35F6 RHBDD1 MRGBP ZNF24 THG1L CALHM6 C6orf62 NUAK2 PLAC8 LGALS8 BRWD3 ANKRD10 NSD3 GSPT1 APOL4 ZNF593 UTP4 STAT3 XAF1 IFI16 GPR180 RHOJ

Column: pone.0025684.s003.xls-Non-targeted_down_1312-Gene_Symbol_inferred
Genes (882): DPP4 RCN2 BIN1 CTSK GLOD5 CASP2 METTL3 THYN1 CYFIP2 DHX34 OR4K2 RASGRP1 OTUD7B SH3KBP1 RAB4A WIPF2 ABTB1 FGF7 GPATCH11 PRDX2 STMN1 COX6C ABHD11 RBFA CD5 MTIF2 TMCO6 AGO4 RNPEP STMN3 APMAP KIF18A SCARA3 WDR54 DDX54 CD1E DCAF8 DBN1 BMPR1B RHOF NCALD TNFRSF25 H2AC12 GOLGA2 PRKAR2A OPN1SW BTF3 HSPA8 SLC12A6 COL8A1 IPO5 TUSC2 HIPK2 THAP4 EPHX1 BTG2 NPM1 GBA2 FYN SKAP1 COMT POLR2I CAPN2 HMG20B NF1 TESK1 RIDA DNAJC7 ASB2 POLR2C FCMR SLC25A39 S100A11 PITPNM2 RFTN1 ARHGAP1 BPNT2 TXK ADAMTS10 SNX1 FBXL15 ETV2 DIDO1 NOP53 FBL IL4R TNIK PPFIBP2 COPS9 NONO MRPL45 HMCES ELOB GSTT2 TTC7A IL6R PYCR2 BICRAL UBTF PHF19 RARG TK2 LOXL1 EIF4B GSTA4 STX10 PTPN7 ABI2 GALT ARHGEF7 SMPD2 FBXO9 FLI1 GPS2 RPL13A TES KCNMB4 CCNDBP1 MLLT3 ZBTB14 SLC25A26 ENO3 FRMPD4 FGF4 FCGRT TXNDC5 RFLNB PCSK2 TMEM38A PRPSAP1 RPS6KA2 RSL24D1 RAB40C CCDC88C RCAN3 SAAL1 SLC43A1 H1-2 PRKRA TRIM8 RPSA DAZAP2 AMN CKAP5 RASL11B CLSTN1 FAM167A KCNN4 IMPA2 DMPK PCYOX1 EIF3H BDH1 TIAM1 TEX261 H2AX PICK1 RGCC IL12RB2 LEF1 ABHD4 HYAL3 NBR1 SEZ6L BIVM NMT2 FMNL3 RTN1 NFIB NAA35 PHB2 ARL3 BMP10 CDC37 RPL15 RBL2 ERCC3 TSPOAP1 PNMA1 CAPZB EFNA5 RRAS2 NFATC3 TSEN54 BBS1 COX4I1 B3GNT6 CALM3 CASP9 TTC3 SUSD1 FBXO17 RAB11FIP4 KIF18B YPEL2 DAD1 MPPE1 MIB2 CCNI MAPK3 CYTH4 COQ8A PAIP2 PIK3R2 SLC39A13 RARS2 ULK3 SEC63 NPM3 YY1 MBD1 NRBP1 GSTM4 MECOM IKZF4 SAT2 C6orf89 SCML4 ULK2 ZNF154 ADD1 PLK2 ANTXR1 SLC6A19 SDR39U1 GNPTG ORMDL1 UBXN11 SYN2 ADAMTS6 GGH TMEM59 RPL5 RASGRP2 BCL7C APPL2 MAN1C1 SPPL2B FOXN3 KIAA0040 INF2 SAP30BP BCAT2 WDFY2 TTYH3 RELL1 PYROXD2 YWHAB RASGEF1A NASP TSPAN32 COX5A STC1 GTF2E2 DVL3 TBR1 ARF1 FDPS GPI BFSP1 CPB1 CMTM7 LDLRAP1 TCF7 PHC1 SIDT2 NSA2 RPL19 CBR4 LTB SPIN3 TULP1 SPOCK2 FAHD2A SSBP2 RPL18A PANX2 CD52 SLC5A2 TAGLN2 YPEL4 BCKDK THOC5 CERS6 STK10 ARL6IP4 ENTR1 STT3A KMT5A FHL1 EIF3D MSRB2 TMEM183A GPX4 PRADC1 HADHA CTSH GLCE MBP ANP32B DKK3 ZBTB44 MAP4K2 BCL2 GRHPR WBP1 ATP11A CCNL2 ITPKB PHF10 TKT CREB3L2 KLF7 CCNG2 FAM50A CTNNBIP1 TPM1 DHRS3 KLF3 ATG9A FGD3 CDR2 PDE1A RASSF3 LZTFL1 TRIOBP FAM219B SLC35E2B LSM4 PDCD4 LGTN RGL2 EVI2B ABCC5 PPP2R5A TSEN34 SERPINB9 POGLUT1 HPCAL1 ESYT1 PRRT2 MPP7 PIP4K2A RPL35 POP4 MGAT4B PRKAR1A MED25 SCNN1B MRPS25 MBL2 LLGL2 IFT20 POLDIP2 RGS14 EPRS1 APBB1IP TBXA2R AKAP17A PSTPIP1 DENND5A HADHB UBXN6 HEYL TLE5 KIF22 FBLN5 DNAJC3 TFCP2 CTSF TLK1 ATF3 TMA7 RPL6 IFFO2 ALDH6A1 TCEA2 SAMD1 TM7SF2 JARID2 NECAP2 CEP112 IRAK2 POLE2 CSPG5 LSM14A SEPTIN6 RASSF2 LNPEP RNASE4 MLST8 TPI1 HS6ST1 DOCK1 HYAL2 GYPC CERK LLGL1 GRK6 VTI1B DNAJC9 FXR2 DNM3 IL16 NAAA ACBD5 NME3 FXR1 RAB8B ATXN7L1 GPSM1 ARHGAP27 LRCH4 SSH1 ASL SLC10A3 CREBL2 IKBKE CACNG6 KLHDC3 RCC1 ZNF512 NKD2 TPP2 GNAS PPP1R13B DYNC2I2 RAB24 COMMD3 AMIGO3 ABCD2 TTL STXBP3 TNFRSF10A EEF2K ALDH4A1 SLC16A5 NLRC3 OPLAH SCARB1 RPL4 FASTK ADARB1 LDHB ARHGAP9 MAPK1 KCNK12 SFRP5 MPPED1 CGB8 VAPB P3H1 NFIC IL36A APP CYP2E1 SPSB3 SGSM3 ZNF706 ERCC1 ERGIC3 SLC25A6 MAPT MYO15B SEPTIN9 TOMM5 TRA EPHA1 PRMT2 TP53I13 GPR160 SLC14A1 VPS13A POLRMT MAP4K4 FHOD1 EIF4E TMEM259 TMEM230 NTRK2 MAPRE2 HDAC1 PICALM NR2F1 CRYBB2 ARL2 PPOX CALU COPZ1 TMEM63A H1-4 HACD2 SMAGP MCAM MYADM SIAH3 POLG2 NLE1 RPL36A MED16 LRTM1 TM7SF3 BRD7 PBX4 PLN FCER2 TPGS2 MMP11 LMBR1 CIRBP HACL2 SELPLG TPCN1 STX2 PGAM2 MXRA7 TWF2 GATB GSTT1 TBL1X NSUN6 ANKRD35 LTBP4 TRIM41 DGKZ PFDN5 ZNF75D TUBB2A EEF2 TAB1 TNFAIP3 NPRL2 UXS1 SGMS1 ZNF212 GGT1 SVOPL GKAP1 ASH1L CPD NME4 ELAVL4 SULT1A3 DYRK1B ANXA1 USH1C MAP3K12 PGAP6 WDR82 KLHDC2 BNIPL JPH1 ORAI2 DKKL1 EIF4EBP2 TMEM25 PELO PCBP4 AGK SLC8B1 AUP1 ZCRB1 PDHA1 MTERF2 PRKAB1 RASSF1 UBE2F SRSF1 ARHGEF2 PRKACB VKORC1L1 CUEDC2 TOPORS XPNPEP3 EIF3G SMDT1 ABHD17C CENPK PLCB2 PRPF6 SCRN1 DCTN2 ZMYND11 TLR7 SGPL1 MXI1 RETSAT XPO7 IKZF1 GLS2 EDF1 SGSH CD6 SYTL1 SIGMAR1 POU3F1 MUS81 CD44 ALDOC TREH MAF1 DHH FBXL6 CFP CCM2 ACTR8 CNIH4 ARHGDIB ALKBH5 STRBP KRT18 SF3B1 DGKE TGFBRAP1 CDK11B SYN1 CBX7 NPPA HEXA RGS10 PLIN4 UBAC1 RALGDS ZBED5 PGD CEP72 PDE7A CDIPT IAH1 YBX1 EGLN1 P4HTM VSIG1 AKTIP ATP2A3 MYO9A IP6K2 NOXA1 AXIN2 SNX30 ISYNA1 GPER1 SREBF2 NDUFA10 KRT10 PRKCSH PFN2 SMPD1 ASB1 AKAP1 STAT1 MOV10L1 EDAR MYCN SUN1 FAM229B HMOX2 ATF6B MSRB3 YPEL1 CYTH2 UBE2D2 CPEB2 HRH3 SLC25A53 APBB1 ACTN1 EEF1G PXK FNBP1 PPM1H TMEM204 GRK2 SLC44A2 EXOC3 ICAM3 POLI FAM184A CAMK4 ITGB2 IMPDH2 COPS6 ESYT2 COPE EHD1 NPB SLC66A3 RPL8 PABPC4 OSTF1 LENG1 PREX1 USP22 SESN3 DNMT1 POLR1E CRB2 YPEL3 CELSR2 SYPL1 POLR3GL MIMS2 PASK MFSD12 CMAS SMYD2 PRKAR1B TULP2 GAL3ST4 RAP2A PDLIM2 SFXN3 AP1M1 RHBDL1 ARL4C SLC25A27 MIF4GD CSNK2A1 RFX2 HINT1 IL11RA CXADR SEMA4B BUB3 CLN3 IVD ZNF48 UBASH3A BID TBC1D10A GRM3 RALB PCSK6 XPA CCDC183 CD59 HACL1 P4HB CLBA1 RCBTB2 NTAN1 TAGAP RPUSD3 CCDC34 VPS25 KLHL24 APLP2 INKA1 NEIL1 CD55 GAMT BMP7 ERBIN MXD4 TMX4 ARHGEF18 MACF1 BCHE LMBR1L GFI1 AAAS RALBP1 TAF1 COMMD7 STK26 MARCKSL1 AP1S2 ATG13 INPPL1 SH3GLB2 CYB5A PKIG DUSP7 DPEP3 ADCK5 RAB37 IL23A FOXA2 POLR2J CHN2 CA11 S100A10 ZNF395 PTBP1 PARVB SYNGR3 ABHD12 CALY SETD3 ANOS1 COLGALT1 EBPL NDRG3 TMEM43 EIF3K ARVCF ERCC5 ROM1 RYR3 PTOV1 PITPNC1 ELK3 PPM1A TCTN1 MEX3C OAZ2 TNKS2 ATP23 DUSP22 PPP1R14B NIT1 RASA3 WDR19 PHF2 LCP2 BST1 HES6 MAML3 HR SORL1 PLD3 PSD4 COL4A3 USP21 PIWIL1 BCL7A H4C16 AHNAK GCLC MTCP1 CDON SAMM50 PIK3R5 RASEF IVNS1ABP DCUN1D4 CDK6 RIPOR2 PTGR1 CERS2 EIF3L AOPEP INO80B PTGER1 LRRC75B WIPI2 SEPTIN8 KLHDC9 ZNF827 LIN7B SMAD2 MSI2 NIT2 YWHAQ PECAM1 ARRB2 ANKH RNF125 RPL22 RPS27A OR10G7 MPST CARHSP1 SMARCE1 TLE3 GLIPR1 REEP5 SLC6A8 YWHAH SPINT2 EGLN2 NFKBIA MFNG PDE6B ACAT1 PRKCB TPCN2 SSR2 HIBADH NOG GNAI2 GGT7
